Paper: PMC5540415
Gene lists read by software from the paper's tables and supplementary files (Rummagene). Names were converted to human gene symbols, whatever the organism studied; row order is not kept.

Column: pone.0181134.s010.xlsx-Table_2_p-values-CD56dim_NK_subset
Caption: CD56bright and CD56dim NK cell frequency, MFI and significantly different p-values.(XLSX)  Click here for additional data file
Genes (7): IL7R, IL13, SELL, IL2RB, CD226, CD69, KLRK1

Column: pone.0181134.s010.xlsx-Table_3_p-values-CD56bright_NK_subset
Caption: CD56bright and CD56dim NK cell frequency, MFI and significantly different p-values.(XLSX)  Click here for additional data file
Genes (9): IL7R, KLRK1, IL2RB, CD226, CD2, IL5, NCR3, KIT, CD69
